Paper: PMC12505559 (part 4 of 7)
Gene lists read by software from the paper's tables and supplementary files (Rummagene). Names were converted to human gene symbols, whatever the organism studied; row order is not kept.

Column: 13287_2025_4696_MOESM3_ESM.xls-DPG4_5_CEL-Gene_Symbol
Genes (1334): MGAT4A, RBM20, PRAME, RSPH1, EBI3, RBP2, GAL3ST1, PEDS1, HOXA4, DOK4, DUSP18, PRDM7, PPP1R3G, FRRS1L, OR52K1, HEXA, CD109, ZNF83, RHOF, SPRR2A, MFSD6L, ADAM28, GALNT5, LGALSL, SLN, NEDD4L, DSCAML1, SLC6A19, GPCPD1, CCNI2, TIGD3, TMEM185A, MROH5, SCD5, ITGB4, CDK18, PHETA1, BCL2L15, RELL1, DIO3, ZSWIM5, NIPAL3, CACNA1D, FAM3D, PRSS3, BTN2A1, CORO2A, MAGED4B, KCNG1, TMEM229A, SLC26A9, AIFM3, TJP3, OR10A2, MAP7D2, TM4SF1, PCSK1N, SLC5A1, FKBP9, SPINT2, EPCAM, CERKL, SLC46A1, UGT8, FZD5, SPAG4, ZNF518B, MMP24OS, TNNI2, SULT1C2, ZNF189, PPP1R13L, ADAM9, ANXA8L1, CHI3L2, NAALAD2, USP51, RAB11FIP5, TTC39A, BICDL1, CTSK, HTR1E, FABP6, SPRR2D, GYS1, FBLIM1, BNIP5, RHOC, ELOVL1, HEG1, UACA, BCORL1, DPEP1, MYO18B, TNXB, PRKCE, TMEM74B, TRAM2, EHD4, GATA6, DRD2, B4GALT1, PRTG, SPX, LTB, ENKUR, COL17A1, PGLYRP3, GALNT4, CEACAM6, GATA5, STXBP2, EHD1, FGF23, PLCE1, OBSCN, TCN2, PAQR7, B3GNT8, EGFLAM, ATP6V0D2, CHRNA1, WNT7A, NRCAM, RGL1, SOWAHA, GSTM3, PRR13, COL14A1, PLXNC1, FOLR1, JHY, ABCA12, DUSP9, C12orf75, SLCO4C1, IGSF1, CDH17, FANK1, LINGO2, LRP2, KEL, LGSN, FMO1, CTSE, GDPD3, BCAT2, DHRS11, PITX3, PNLIPRP2, LOC100533997, TMEM225B, CST4, WNK4, INCA1, POFUT4, DUSP8, MFSD11, TMC7, MYO1D, DIPK1C, RGPD5, CYP2W1, SLC44A5, DAB2, STX7, PDE6B, PSG8, LGI3, PRR5L, ERV3-1, FILIP1L, RBBP8NL, PSPH, SBSPON, ASAH1, ACSBG2, ADAMTS9, SLC18A1, PCDHA10, ZNF280A, OLFML3, TMEM92, DUSP15, NELL1, CLDN3, FRMD3, SI, SVOPL, CDH9, NTRK2, SLC5A2, ASRGL1, STKLD1, TTN, SLC36A1, CLDN18, CNTN4, ATP10B, CLDN19, LRTM2, PCDHA8, ADAMTSL5, KCTD16, ITGA2, MCTP2, DCDC2, SCARB1, HSD17B14, POU2AF3, MYRFL, ALKAL1, NPPB, TIMP3, TTC39B, PSORS1C1, CEACAM1, S100G, TSPAN7, FADS2, CYS1, HOXC4, DNASE1, OLR1, SLC5A12, NQO1, THSD4, UNC13C, DISP2, CCRL2, NDRG1, ANGPT1, DKK4, FLRT3, OCLN, EGFL8, ANO6, NFASC, LRRC37A, TMC4, GABRB1, VIPR2, SLC17A5, P4HA1, CNNM1, MECOM, ANKRD9, HOXA3, SPINT1, ALX1, GLTPD2, GOLGA7B, CMTM3, MYRF, CLIC1, ATP6V0C, MPP1, C4orf36, NRSN2, PAM, FGFBP1, PRR15, SLC2A7, COL12A1, LCP1, COL4A3, CDS1, CLRN1, ALOX12B, ADGRF4, KLHL13, SCARA5, DNAH12, HLA-E, BTNL3, RNF224, SLC6A4, CCDC120, MSX1, CD300LF, PHEX, PGC, RNF215, SLC34A3, OSR2, DLK2, C3orf52, PCDHA5, GOLGA6L10, CLEC18A, PGPEP1, DSC2, ERFL, IFNGR1, ICAM1, SPOCK3, S100A3, S100A16, ITGA3, GM2A, GDF9, CELA2A, KCNK10, AP5B1, LMTK1, PLLP, TRIM31, CCDC85A, EPHX4, CAPN8, PDE9A, PSG9, NHERF4, KLHDC8B, CNTNAP1, MANBA, EPS8L3, ANKS4B, F11R, JPH2, GDF15, GCNT1, LCT, ANXA13, ASAP2, ADRA1D, TMIGD1, RAB6D, DYNC2H1, TREH, MAFF, MARCKS, TBX4, MMP28, THBS1, ADTRP, ATP9A, LIMA1, CYP1A1, ISX, TMEM141, MAGED2, AMBN, NEU1, TMEM89, ARL10, GP2, CFTR, DMRTC1B, RGPD2, INAVA, NABP1, PCP4L1, DRC1, ZNF223, ACOT11, NRGN, IL18, LAMC1, SH3TC2, BMP8A, ANXA3, EME2, SLC26A6, RAB7B, GPR87, ARHGAP27, NPTN, MAGED4, CASK, NTN4, DYSF, HLA-C, SLC5A11, VIPR1, SLC15A1, SEMA3C, KPNA7, ABCA7, RNF24, NPNT, CKB, OLFM3, AFP, HK2, ATP1B1, ANKRD1, MAPKBP1, MUC20, DLX4, PDGFD, MALL, PSEN1, CCNG2, RGS20, CA3, MTHFR, NTSR1, CTF1, PRSS1, RAB3D, REG1A, EPB41L1, COLGALT1, OR2A7, CYP19A1, SLC22A4, COL5A2, UBD, ALPK3, PI3, TMEM88, CDH16, WIPF1, BST1, TINAG, LOX, BRINP2, MYO7B, RIT1, AREG, IL40, SLC25A24, GPR35, NIPAL1, TREM1, HEPH, CAVIN3, FAM151A, BNIP3L, MMP12, KLF5, PRUNE2, NPIPB9, IL2RG, KLHL41, MMP1, TRNP1, B3GALT4, TGFB2, SCN3B, TMBIM1, TEP1, GPA33, S100A10, FBXL2, LDLRAD1, HOXA1, IFITM10, CA8, ARL15, RAMP1, TNNC1, RBP3, NPTXR, PLEKHG6, TNFSF15, CYP24A1, MS4A18, TNFRSF9, PLAC8, RASA4, ERMP1, SRC, TFEC, ARHGEF38, SLC17A8, ZBTB4, CNNM4, SLC44A3, MFNG, LGI4, GRK3, GRAMD2A, ROBO2, C3orf85, CYP4B1, CDC42EP2, OVOL1, SERPINB2, P2RY6, HSPG2, TMEM191C, PHYHIPL, FSCN2, FSTL3, GPR17, TMEM185B, ST6GALNAC1, MYZAP, DNAAF9, MNX1, CYP1B1, LRATD1, LPGAT1, PRSS23, INPP4B, BICC1, DRC5, RHPN2, PHF24, SCGN, EFNB1, GJB4, ERVV-2, SULT1A4, GPR101, CDC50B, BTN1A1, TMCC3, SPTAN1, ILDR1, SLC43A2, SLC29A2, SLC16A3, CYP26A1, ENDOD1, OLFM4, ZNF395, PDX1, ENPP7, ISM2, NPC2, IRAG2, CTSB, ZC3H12D, F3, NCSTN, ALK, WNT10B, FGF1, DUOX2, PRSS16, EPHA10, SEMA5A, LGALS14, JAML, HES4, PIWIL4, TRIM32, QSOX1, NFKB2, RAB25, PLBD2, PGLYRP4, PLEKHB2, LRRC1, TNMD, SSUH2, TAPBP, OSBP2, SPIRE2, MUC13, TMEM106A, PRDM1, CALML4, GLIS3, KLHL31, IGFBP6, MGAT3, TPP1, TRIM3, SLC16A4, GRK5, GNRH2, TRIM74, BCL10, AGPAT1, ABI3BP, HKDC1, EDNRA, PLIN3, TNIP3, ERLN, CRYBB2, TM9SF4, MAP3K15, KRT20, FBLN5, TMEM207, IMPG2, CFAP57, DPP4, ST14, SLC44A4, C1orf116, C10orf95, ABR, TMED4, SLC26A3, SUSD2, FADS6, GPC3, ARPC4-TTLL3, RALGDS, CDX2, MARVELD2, TCP11L1, AMH, GXYLT1, RALB, PFKFB4, BCL2L2-PABPN1, XCL1, KIT, EDN3, ELOVL7, TREML1, SLC26A2, CD63, TMED3, TBC1D2, KRT80, CRYBG2, SOS1, FREM1, IL22RA1, LPAR1, BDKRB1, CCDC183, GLA, HOOK2, USH1G, XPNPEP2, BMP2K, ABCG2, F2R, MALRD1, CA12, PDE10A, TBL1Y, TMEM25, KCNJ16, MINK1, SLC10A3, TRIM67, SLC22A6, RNASE1, PAG1, NEK11, ZNF487, LENG1, GGT1, AMER3, TNFSF4, HSPB8, FOXE1, SHLD1, C19orf67, AK8, PLEKHH1, UGCG, AP1G2, TSPAN3, LRRC75A, PARM1, LRRC19, MAP6, GUCY1A2, PTGS2, DUOXA2, FOLR3, ERICH4, SPANXN3, LGMN, GUCY2C, URAD, PCDHA12, UGT2B11, UNC93A, WNT9B, PPP2R3A, PVR, DUSP5, ENTPD7, DEGS2, SH3YL1, PTN, CLDN4, LYPD1, NOX1, ZG16, SPRING1, PRSS2, GATA3, APLP2, LTK, MYL5, ERBB4, WNT4, PMP22, SLC37A1, MARVELD3, ANXA2, MAPK3, CSRP3, APC2, CHRNA7, CPA2, EFEMP1, KIAA0319, TRPV5, OR4E1, SLC3A1, FER1L6, TSPAN15, CIMAP2, LAD1, SDK2, TMEM41A, EBF2, HBEGF, COL4A4, SLC29A4, FIGNL2, FLNB, CDCP1, PDLIM2, P2RY4, CYB561D1, SFI1, KCNE3, EFNB2, SLC2A5, PLAUR, ZNF740, RASL11A, TMEM51, RASGRF1, ID4, TFF1, ALOXE3, PRSS50, ANXA4, NCR3LG1, C20orf202, PGF, PLAAT2, SLC19A3, PWWP3B, TIFA, NDFIP2, REG3G, CRACDL, SYT8, AGR3, PPP1R14A, CSF3R, CDC42EP5, RARB, GASK1B, MACROH2A1, GABRA4, MYL4, TPBGL, CYP26B1, SLCO6A1, HCAR3, FXYD3, PPP1R3D, ANKS1A, ADAMTSL1, ESRRG, CACNB3, PLB1, SMIM5, BRI3BP, TSPAN13, CAPN13, PHGR1, EFEMP2, GOLM1, CIDEC, APOBEC3B, DUOXA1, CA13, TFF2, MFSD6, SLIT3, SLC7A7, MYOF, DNAH7, SGPP2, TMEM200A, FBN2, RHCG, HSD3B2, ZNF91, SLC35G1, PPP1R14D, AOAH, MRPS26, TMEM163, TM4SF20, FUT2, BAIAP2L2, SLC1A1, ODAM, FADS1, CXCL16, NPC1, ZSCAN4, GNA11, PAQR8, GPR37L1, UPK3A, RFX6, DPY19L2, MNMIP1, ASIC2, JAG2, MISP, PSG4, SLC7A6, SOX9, ARHGAP6, TSPAN1, EPB41L3, ZBTB22, CASP5, OR4F15, P2RX6, EMP1, F2RL1, ATP13A4, GUCY2D, CD3D, ZNF160, EDA, MICAL2, AVP, TRIM29, GDF10, GCNT3, EBF4, LGR6, GRIN2C, GSDME, CAPN12, MEF2C, RAB9B, DGAT1, ACKR3, DMRTC1, SCX, PCSK5, BDKRB2, TBC1D3B, ITGB8, RARRES1, CPXM2, PIP5K1B, GATA4, MYH16, GALC, NDNF, NLRP7, CLN3, ATP2B4, TMEM87B, IQSEC3, SPATS2, FOSL2, PLXNA3, MXRA7, PTTG1IP, B4GALNT2, ADGRG7, BMP8B, TOP6BL, ANPEP, TMPRSS2, AMIGO2, HOXC5, CEACAM18, C5orf15, PLAGL1, GUCA2A, B3GNT3, INMT, PRSS8, STX12, MPZL3, IL37, HILPDA, BTNL8, AOC1, PPFIA4, COXFA4L3, RFLNA, ELF4, ATP2B1, EYA4, IFI27L2, NOSTRIN, PRKG2, AGR2, CACNA1C, SLC1A3, TMEM150B, CUBN, DHDH, GGTLC2, ALDH3B1, CDC20B, AQP4, RAB11FIP1, ADGRD1, PDE6A, NEURL2, PCDH7, FRZB, LHFPL2, SLC7A4, ACVRL1, MYBPHL, PRSS22, VPS13A, ZP2, DLL4, TAC3, P2RX4, ASAH2, PLD1, SFXN3, LGALS2, PTP4A3, GGN, SNX30, PAMR1, TMPRSS4, PLEKHS1, TGFB1, LRRC66, SH3BGRL3, CLIC5, ADM, MAPK13, ANKRD40CL, LMBR1L, RRAD, CEACAM20, DAGLA, ZNF117, LAMC2, TM4SF18, ERP27, MAF, FAM219A, SOD3, VSIR, MUC3A, SNX8, CDKN1C, LIFR, CARD10, NPL, TSPAN8, ACSL4, WLS, APPL2, CDH6, C4B, ZG16B, HCAR2, LAMA3, PNPLA1, DKK1, IGSF3, SMIM22, AQP10, CST5, TTC22, PTPRE, GCOM1, HMGCLL1, ABO, HS6ST2, EPHB3, SOX17, GBF1, PECAM1, SLC8A1, CST2, IL36G, CEACAM5, ARL14, PITPNA, STX3, SLC35F3, GABRA2, PSAPL1, APOBEC2, CCL20, LRRN4, SPRR3, ITPKA, LAMB1, MELTF, MYH4, KAZN, CPE, JUP, ST6GALNAC2, SLC9A3, H4C8, AQP8, ATP6AP1, CYBA, CDH26, MUC1, LRRN2, HOXC6, EVA1B, SIAE, SEMA6D, TDP2, SEZ6L2, TMEM144, FCRLB, CREB3L1, ABCC10, MKRN2OS, WNT5A, RASA4B, SEMA3G, LMTK3, CHRM4, PNP, EGF, TMEM198, MSR1, SGMS2, ACE2, CMTM4, KRT19, CXCL17, MEP1A, DOCK8, SRPK3, SLC36A2, CBLN2, VDR, HAVCR1, FAM3C, CCR6, CRB3, PLTP, GPAT3, BMP2, GPR157, ZNF547, ALDOC, EPSTI1, MTTP, DENND3, SLC50A1, XKRX, KAZALD1, SCAMP2, SPARC, EPHA3, SMIM10L2B, CLDN2, MYO1A, ERO1A, STMND1, PAQR6, TLDC2, ANKDD1B, S100A14, PLA2G4F, ALPI, NLRP2, SLC52A1, ACP3, ACE, KANK4, PTPRA, LRTM1, ARHGEF17, RAB42, CD244, LRP10, WEE2, ANKRD13A, SLC6A20, NHLRC4, CACNA2D4, SPAM1, SMIM10L2A, ENPP5, PLEKHN1, OPALIN, SLCO2A1, TMEM217, TMEM164, SEMA3B, LXN, SCD, COX19, ADAMTS1, TMEM171, GGTLC3, CCSER1, BCAS1, GAD1, APOBEC1, DMBT1, GRAMD1B, LIPA, OAT, C11orf86, OR2I1, ADAMTS6, VILL, GLS, TACSTD2, CACNA1F, ARHGAP45, ATP6V1B2, SRI, PDZD7, TIGD5, ADGRF1, SRPX2, REEP1, MUC17, P4HA2, MS4A10, HLA-DQB1, LDLR, SEC24A, SLC10A2, RNF183, KY, DRC2, AMN, PITX2, LGALS3, CLDN7, TDRD7, CLIC6, SLC39A2, NBL1, GSN, APOD, PLA2R1, PSG1, CD68, CDKN2B, ITPR3, KHNYN, TMEM255A, LUM, GXYLT2, HSPA12A, RALGPS1, TRPV6, ADCY6, ITPKC, OSR1, ZNF703, SUSD6, TMC3, IFNGR2, TUBAL3, SUSD1, LEF1, RIPK3, PRR15L, VWA7, P2RY2, COL2A1, POF1B, AMHR2, PRDM16, APOA4, MYO3B, LRRC74B, C19orf33, CAPN14, THBD, IQUB, PDE3A, SMIM32, DQX1, ITGB6, ZMYND15, SLC22A14, TRIM73, ARHGAP18, FXYD2, FMOD, ALOX15B, TMEM221, HSD3B1, SPINK13, AP2A2, EPPK1, ANKRD30B, REM2, FKBP11, TFF3, SLC51B, SPATA17, BIRC3, UPK1B, DUOX1, SPRED3, USH1C, SCEL, MPZL2, GLYATL2, CD44, JOSD1, SPATA2L, SDR16C5, CATSPERG, PLOD2, DDN, ADAMTS15, DUSP13B, CTSA, IHH, ARHGEF18, SERPINB7, CDK5R2, CDH1, KHDRBS2, TACC2, AZIN2, BCL2L14, POU4F1, TMEM72, RASSF6, GPR15LG, CBLN3, TBC1D3I, RIN2, TMEM63C, TNFRSF11B, CHRNA2, CLSTN2, TBC1D3L, JAG1, DNAJC6, KLHL35, CNKSR1, B3GNT5, CCL4L2, GIPR, LAMB3, NCEH1, GPR160, AKAP7, HHLA2, MSX2, RHOBTB2, NICOL1, PIGZ, GALNT6, KRT6A, MTMR11, ATP6V0A1, FAM3B, GPRC5A, SLC5A3, S100A6, FMO2, TMEM253, MXD1, KRT8, MXRA5, XK, IGDCC4, TSPAN14, GNS, CEACAM19, ARL4A, ROS1, MAP3K6, SDCBP2, FZD4, ABCC4, TRIM63, TMEM236, PITX1, PDGFB, ARR3, CSGALNACT1, ZC3H12C, DAB1, LIPH, TNFRSF19, TCN1, S100A11, SLC7A9, OPHN1, LY75, ABHD11, LTC4S, ADAP1, SLC49A4, VIL1, LCN15, SLC9D1, TGFB3, SOAT2, CLEC18C, ERVV-1, VGLL3, SFRP4, SACK1B, KDELR3, GRIN3B, NT5DC4, PTPRR, KIF26B, ATP1A1, SLC9A2, C1orf210, SLC47A2, OOSP4B, KCNJ13, RTL8C, WNT11, FABP2, KRT15, LYPD6B, MMP7, PTPRM, SPRR1B, ZNF66

Column: 13287_2025_4696_MOESM3_ESM.xls-DPG4_5_GAO-Gene_Symbol
Genes (1120): NTF4, GALNT5, EFEMP2, ANKRD6, CPE, GUCY2D, BICRA, B4GALNT2, GRAMD2A, KDM6B, PRC1, BMP2, COL13A1, CGB7, KCNV1, NCK2, DUOXA1, COL1A2, IGFBP3, HSPA12A, SLC7A7, PET117, GP2, PNLIPRP2, ALPK3, CLUL1, COL12A1, MFSD6L, ST8SIA1, DUSP4, FOXF1, ZNF580, CYP2W1, ODC1, AMH, DUSP15, MARCHF9, PCP4, TYRP1, UACA, ERVFRD-1, PROK1, NPAP1, ZNF703, LRRN2, TMEM266, ALOXE3, CDH11, AP5B1, SOX17, GATA2, DRC2, OSR1, OVOL1, LAMA5, MAK, RBP2, P4HA2, EDARADD, PROX2, VGLL1, HCRTR1, PLA2G1B, MEX3D, SRPK3, ZNF579, NPNT, NTN5, NME2, LMOD1, KLK6, TAFA5, FMO2, HTR1E, SOSTDC1, BRSK1, UTS2R, CASK, PARM1, TMEM229A, ZNF750, LHFPL3, ITGA8, RSRP1, CNTD1, CREB3L1, SMTNL2, B3GNT8, S100A16, TMEM207, S100A2, ATP12A, DACT3, HOXC6, TCF21, TIGD3, FAM228B, ERV3-1, GRAMD1B, NECTIN4, PCSK5, HOXC4, MMP14, SCG2, CRB2, SMOX, AIRE, CALHM5, FZD8, TNFSF15, CPA1, CYSRT1, TBX10, HOOK3, KLHL31, SOD3, ZNF518B, C20orf144, CDC20B, CDX1, TUBAL3, CSMD3, CTSK, MOSPD1, MMP12, MYO18B, TNFSF4, HOXA1, GOLGA7B, PRDM16, SMIM38, ZACN, LMCD1, LRRC43, S100A6, FLNC, C1orf210, MMP28, AZIN2, HOXA3, SLFNL1, PCDHA8, GCNT3, ANKDD1B, GAS6, BFSP2, PSAPL1, ANKRD13D, LIX1, SERPINB5, C11orf98, TP53TG5, KRT6A, WNT8A, BATF3, VPS37C, NPM2, PLEKHG6, INHA, ACSBG2, CLEC2L, YPEL4, CA4, MAP3K6, SYTL5, CATSPERH, MSRB3, LRATD1, BMP8B, PRSS27, PCDH7, PDGFB, MELTF, ADAMTS20, FSIP2, EGF, ADAMTS15, DLGAP3, UPK3A, SIRAL2, SNX8, PEAR1, MUC19, WWC3, TNIP3, SLC7A4, SNAP25, SIPA1L2, INSL4, IMPG1, PSG5, ESRRG, SLC34A3, DKK1, PTCHD4, COLEC12, FNDC1, MAPK4, WLS, HHIPL2, URAD, SPNS1, BNIP5, GDF10, F2RL1, LEF1, TINAG, ADAMTS9, AJM1, ARHGEF17, ZNF70, SEPTIN5, TUBB1, FRZB, NPPA, SLIT3, CCDC163, SLCO2A1, TMEM255A, SLC36A1, DLK2, PRRX1, AMDHD2, CDX2, SPACA6, CCDC93, PITX2, PTN, SMAD9, SOWAHA, TRPV6, LAMA3, KCTD19, JDP2, TNC, LGALS3, STX1A, IGF2, SGCG, FBN1, P2RY4, TMEM92, ADGRD1, NDNF, NNAT, XKRX, PYGO1, AMHR2, CHI3L2, COL17A1, ALOX15B, BCAM, CNTN6, GUCY1A1, CXCL17, ZBED2, IGSF1, FSCN2, ZBED6, PYGB, MYL7, ST6GALNAC1, COL7A1, RAB3D, FAM219A, ALX4, KCNJ13, NR2E3, SPATA17, PIGZ, ISL1, FLRT3, SLC68A1, CLDN18, EDDM13, PLN, PLA2R1, MSX2, NABP1, CDC42EP5, GUCA2A, SLC39A4, RAB9B, APLNR, ISM2, NEK5, POPDC2, BMP4, SLC36A2, PDZD7, BDKRB2, RTL8C, IL1A, GATA5, COL5A2, SLC13A4, CRTC1, PDZRN3, LAMA1, SLC5A5, S100Z, TFCP2L1, FOXK1, ADAM33, TFAP2B, UNC13C, FAM181B, CAMK1G, TXNDC5, OR7D2, CCDC27, LDLRAD1, OR2W3, HKDC1, RAB6D, TOMM5, DMPK, SLC35F3, DLX2, KEL, FMO1, GALNT10, GSN, GPR78, TMC4, ARID3A, RABAC1, FOXE1, RTEL1, TMEM144, AMBN, ANXA8, ARHGAP8, CALHM4, ERVV-1, NPY, SEMA3B, MAB21L2, IL17D, KLHL41, HMGCLL1, ARHGEF18, FBLN5, PRR15, USP51, ATP11A, MID1IP1, GDF6, HOXB9, RGS9BP, FRMPD2, LYPD6B, C1QTNF6, INKA1, SPDEF, GREB1L, APLP2, ADAMTSL5, IGFBP6, HOXA10, CLSTN2, NTRK2, F2RL2, BCL7A, PRRT4, PDE1C, COL4A6, SPDYE5, SEPTIN8, ABCA12, GDF15, RNF224, ELF4, HOXB5, HOXD4, UAP1L1, SULT1C2, DIO2, IGFN1, HOXB1, TBX4, PRR5-ARHGAP8, DNASE1L2, FBLN1, COL19A1, CSDC2, TMED7-TICAM2, SLIT2, KCNQ5, DAGLA, ZBTB40, CCDC178, TAFA3, EPHA10, DCDC2, SH3YL1, FBXL2, SCUBE3, COL4A1, ASIC2, TNNT2, TUBB4A, RTL9, CORT, FAM3B, ZNF516, METTL24, SFI1, NLRP7, TMEM88, OSTN, LRFN1, COL4A2, GRIN3B, NEURL1, CLIC6, BARX2, ASNS, TLN2, ENC1, LRP2, PACS1, COL2A1, EDN3, TBX20, ARSI, PRDM6, XIRP1, ACTC1, SCN7A, TMEM225B, SLC16A3, AQP10, ADGRG1, BCORL1, PLXNA3, FSHR, CCDC120, THBD, CEMIP, KIF26B, PDGFRA, SERPINA12, FBLN2, ATP9A, ZNF83, GATA3, PPEF1, TTLL3, HR, CAMK2A, TMC3, SLC9A3, GPRC5A, POSTN, SLC5A2, STARD6, TGFB2, PCDH17, TAF10, WNT5A, PRR15L, MS4A10, PKD1L1, CXXC4, TRIM60, ARRB1, GABRA2, DZIP1L, TMEM215, NOX4, C22orf23, SLC6A4, SEMA3C, BMP5, ASRGL1, GUCY2C, JHY, TANC1, RFLNA, MITF, PPP1R13L, EVX1, ADAMTS10, SRRM5, ENDOU, AFP, MECOM, SLC34A2, MSX1, VTCN1, MTNR1B, P2RY6, KCNF1, PLEKHN1, CARNS1, LTBP2, ERVV-2, DCDC2B, CPZ, MAP7D2, DNASE1, RIMBP2, CST1, CHRNA6, S100A10, MINAR1, PHGR1, TMEM63C, HOXC9, GABRP, ATP10B, USP35, SVEP1, FLRT2, MRPS24, SI, SBSPON, NKD1, TAFA4, TRIM17, LRRC4B, C11orf42, ADRA1D, MEP1A, INCA1, HES4, SLN, TMEM235, ATP2B4, RHAG, RHBDL2, SLC6A19, DNAJC6, FOXP4, KLHL35, AMIGO2, IGDCC4, MATN1, ZNF765, NKX3-2, FMOD, RBP3, CCDC194, TMEM141, DRD2, PIK3C2B, BEST3, MAPK3, HAPLN1, DUOX2, LGALS2, BBS1, MKRN2OS, TECRL, FAM163A, RBM20, MAPKBP1, GOLGA3, HAND1, ABO, PCSK1N, FRMD8, TMEM119, HSPB8, SYNPO2L, NCAM1, KCNE4, STX3, ITPKA, RAB25, HEY1, COL3A1, MYH4, ZG16, SV2C, DRP2, RIPOR1, ADGRA2, TRIM58, DCLK2, HOXB7, MEF2B, COL6A6, UGT2B11, PDE4C, ZFPM2, CDH17, PMP22, MYOF, CDKN1C, CNTN5, ALX1, SMARCD3, LIPH, ILDR2, GNRH2, HOXC8, SLC1A3, GPSM1, ALOX15, PRSS35, CACNG4, PRSS23, CBLN2, SLC39A2, PHF24, TMEM51, MATN3, GET4, CLIC3, NDRG4, HHLA2, CUBN, APOA4, CPA4, MYO1A, PNPLA1, TMEM74B, HOXB8, FOXC2, ELFN2, SLC2A5, HHIP, SUSD2, KCNK10, COL1A1, DLX4, AFAP1L2, ATG9B, ADAM12, SP8, SLC35G1, MYH6, SFXN3, MRC2, WNT6, SST, CCDC184, PDE6A, INPP4B, EPPK1, LOXL1, BAMBI, GPC3, PCDH10, SORCS1, PPP1R3D, SLC44A4, KAZALD1, PCDHA9, PAQR7, SOX9, TMEM40, ST6GALNAC2, MAP7D1, ZNF764, ATP13A4, FIBIN, PRCD, GALNT16, NQO1, SPARC, DUSP9, SLC18A3, PAPPA, SCUBE2, ARL4C, CCBE1, NOP2, ERP27, TANC2, DUOX1, NOG, NRGN, C19orf81, WDR86, PAX2, CPA2, NPPB, SLC47A2, SATB2, OBSCN, JAG2, JPH2, MYBPC3, CLDN20, AP5Z1, TGFB1, PAGE4, TWIST1, HES7, PRSS22, SRC, CCDC85A, CST5, ADAMTS6, ADCY6, SCTR, WNK4, L3MBTL1, S1PR3, EMILIN2, HS3ST1, COL15A1, EPS8L1, RTL1, LRP4, PWWP2B, MXRA5, MFAP4, F3, PCDHA5, SLITRK2, SMYD1, REEP1, FBP2, NKX2-3, RSPO3, IL31RA, BMP8A, KRT6C, GRIA2, MYPOP, PLAGL1, IL36G, SMAD6, KLK7, FOXF2, ZNF223, FANK1, SEMA6D, BIRC7, ABCA7, PPP1R14A, TRIM63, HOXA11, CASTOR1, TSFM, LGI4, ADGRF4, TRH, RAB40A, EGFLAM, DPEP1, MAGED1, MYLK3, GABRB1, SLC18A1, CCDC183, RBBP8NL, PANX3, VIT, APBB1, KANK4, SCARF2, PRTG, MUC15, SLC9D1, PRDM1, CHTF8, CDKN2B, MYL3, TLX2, ODAM, FRRS1L, PLXNA2, DACT2, ANKRD1, RGS4, SLC15A2, SLITRK4, DIPK1B, AMER3, MCOLN3, HOPX, MAPK8IP3, FIGNL2, ERVW-1, GFRA3, HSD3B1, GSTA3, ERFL, SLC25A41, PTGIR, THSD7A, AKR1B15, GIPR, CLEC11A, TENM4, WNT11, ACOT11, ZNF229, S100A13, OSBPL7, SSUH2, DLX3, EFNB2, ITGB6, HOXA13, MMP10, SH3RF3, HOXA9, S100A3, IHH, SACK1F, CLDN4, TRIM3, MXRA8, RAB11FIP5, NRG2, CHRNA2, EVC, ATP6V0D2, RHOBTB1, SPHKAP, EFNB1, KRT7, LAMB3, IMPG2, VSIG2, EPHB3, MDFI, EHD1, BNC1, ARHGAP40, GABRG3, ANKRD63, PKDCC, SCX, MNMIP1, TNNI1, LAMB4, KCTD16, GNG10, ANXA3, LCN15, MAP6D1, C12orf75, TMEM200B, ENTPD3, CHST1, TNFSF9, ADARB1, PSG4, C1orf116, ADAT3, MYRF, SPAG17, FOXQ1, MICAL2, RFX6, MEOX1, SLC16A5, LMOD2, UNC5C, P2RX6, RHOC, ACAP3, HAVCR1, GPR157, VWA5A, USH1C, GNG5, SLC7A6, LRRC26, TINCR, KRT16, GALNT4, ARPC1B, SCEL, CUL7, NID2, ALDH3B2, SGSM3, PLCD3, AMOT, NR0B1, SBSN, KCNK3, PAMR1, PLXNC1, GPR101, PLEC, RAI1, ZNF761, MALRD1, SPHK1, CEP126, MAP1LC3C, TEX22, DSCAML1, FGF9, PGF, FOLR1, COL6A3, LRRC63, PDGFRB, GNG13, KLK8, NINL, NBL1, S100A14, GRIK1, CHST3, FSTL3, ATP7B, BTBD18, CD248, RPS6KA4, STMN2, PALM, SNX30, TBX18, IQCJ-SCHIP1, TGFB1I1, CAPN2, FER1L5, PITX3, EHD2, DNAH17, SMKR1, TAX1BP3, TNFRSF19, ALDOA, ULK2, PGAM4, NMUR1, PPDPF, SP6, DNAH2, GRK5, UPK2, SGIP1, TRIM67, TRIM50, CATSPERG, PABPC5, PKP3, ANKRD61, BEX1, POFUT2, ODAPH, ADAM19, MROH1, LGR6, SLC2A7, CKB, COL4A5, ANKRD33, LAMB1, SOAT2, FAM110D, OTOGL, HCAR1, ALOX12B, PLA2G4F, KCP, CACNB3, GATA6, PLCD1, CCDC80, EPHX4, JCAD, KDELR3, TUBB3, COL4A3, RENBP, ASB16, RNF113B, ACKR3, CAPN14, LGI3, CERCAM, HSPB7, ANGPT1, WIF1, GJA5, EPB41L4A, SLC9A2, MYL4, HSPG2, PTPRM, TNNT3, RILPL1, KRABD2, CST2, CNTN4, CASKIN1, DOK4, PLXDC1, ITGA11, ZNF804A, RNF183, AQP1, PRSS3, TAS2R5, CDH12, HOXB4, NT5DC4, HOXB3, PITX1, ARHGAP6, SPINT2, ABCC10, MAGEB17, AVP, CCDC200, GGT5, SERPINE3, TMEM72, GPR87, DIO3, COL6A2, ENOX1, GGT1, ACAN, PDIA2, FAT2, CCN4, PCED1B, TRNP1, KCNJ16, TUFT1, SMTN, RNF223, SLC26A2, ITGA3, HIF3A, S100P, PWWP3B, BDKRB1, ISX, OPRL1, EPS8L3, HAPLN2, CHD3, C10orf95, CYP19A1, GDPD3, TMEM132C, PDE6C, PLCE1, ATP6V1C2, SLC51B, COL5A1, AGRN, HOXB6, BMP6, KRT19, SYCP3, UCN2, HAND2, LRRC1, IGSF10, POPDC1, TMEM52B, ZNF865, LPAR1, FREM1, C20orf204, ADAMTS18, MMP2, BIN1, SORCS3, CDC42BPG, SRXN1, ZNF611, PDCD6, PLXNA4, EPSTI1, WTIP, PHEX, HOXD9, HOXB2, TTLL9, GXYLT2, LRRC32, RSPO2, MYH16, TMC7, C3orf80, CDH10, SLC12A4, LOX, POTEF, LIFR, GCM1, NHLRC4, NIPAL4, TSPAN18, SFN, DNAH8, ANKS1A, SCN3A, IL11, TUBA3E, FILIP1L, RIPOR3, ALPI, ROBO2, TFAP2E, CFTR, LRRN4, RHOBTB2, OSR2, CRISPLD2, MNX1, COLGALT1, DLK1, ERVH48-1, ADAM9, PFKFB4, SMIM10L2B, CTHRC1, TRPM5, PNMA5, CLDN19, LANCL3, BMF

Column: 13287_2025_4696_MOESM3_ESM.xls-DPG4_5_KOUI-Gene_Symbol
Genes (793): GIPR, PPL, SP6, SH3TC2, RNF186, CYP1B1, BRINP2, SMIM3, C1orf116, CLIC3, FAM81B, EPS8L3, HSD3B2, RASSF6, ITGA11, DRC1, ZSCAN18, FOXE1, TOGARAM2, CERS3, PAQR7, ENOX1, F3, DNAH10, POF1B, LRRIQ1, RSPH4A, DUSP18, ZNF750, SACK1E, AFP, RGS4, LRRC66, PAG1, KRT24, VWA3B, SSPN, ADAM9, CDKN2B, OLR1, PTGDS, PLAGL1, XKRX, GSTA3, EDN1, GJB5, MISP, MEIS1, GPD1L, HES2, TRIM29, DUOXA1, KIAA1614, JCAD, GRIA2, TGFB2, MAP3K19, CFAP53, CCDC85A, RHOBTB3, CEACAM6, TLR7, LRRN4, WNT5A, PKHD1L1, LIPH, SCEL, EDN3, FBXL2, BCAS1, FZD6, GALNT5, ENDOD1, LRRC10B, LHX2, HIF3A, DUSP4, ENPP5, SLC9A4, RGS9BP, TM4SF1, LYPD3, CPA4, SPEF1, CLCA2, EHF, KRT6A, DAW1, NOX1, ADPRHL1, ARHGEF3, DLK1, CFTR, BCL2L15, PLA2G4F, MUC15, KLC3, TCN1, NCR3LG1, PYGO1, SLC6A4, MYO7B, RUNX2, RNF148, GPR87, FOXC2, DUSP9, SLC16A12, PPP1R14C, SCIN, ENPP6, EVPL, SULT2B1, CYP26B1, LPAR1, WDR47, GATA3, MFAP5, SLIT2, PLAAT2, MPZL2, MYOZ2, TULP4, SMIM22, QRFPR, LANCL3, CAPSL, SRPX2, ANKK1, S1PR3, ZP1, KRT19, ADAMTS18, KLHL31, PCDH9, WNT10A, NEK11, ZNF257, TMEM225B, MAP3K6, VSIG2, DNAJB13, ANKRD2, PTPRQ, SFTPB, NIBAN2, C1orf198, CCDC102B, NRXN3, CDX2, CFAP47, CACNA2D3, SLC9C2, TP63, IGFBP5, CFAP73, RNASEL, DKK1, PRDM16, DRC7, MAL, KRT15, PWWP3B, MGAM2, PARD6B, CAPN9, TAX1BP3, CERKL, BATF, SLC7A4, RORB, SERPINB13, PEBP4, CBLN2, DACH1, AGR3, SLC26A2, ALCAM, ANXA8, IL1A, KCNE4, PLCE1, MANBA, EREG, DRP2, ASAP2, BNIPL, ROPN1L, PWWP2B, MSLN, CFAP61, ITGB6, SFTA2, FMO2, CLDN18, CHI3L2, DSG3, CYP4B1, S100A11, NPR3, ALDH3B2, ARHGAP40, BBS12, ATP2B4, CLCA1, DSC3, WFDC12, TNNI2, GPA33, BTNL8, ACE2, DIRAS2, RAB33A, SYNPO2, NECTIN4, SVEP1, PHACTR3, CDS1, EFEMP1, SPEF2, RSPH9, REEP1, WNT16, TRIM17, MYBPC1, DUSP5, KRT7, DMBT1, PDE1A, AHNAK2, TMEM107, OR7C1, PRR15L, MEP1A, SBF2, SLC2A5, LRRC71, KRT13, CDHR4, ULBP1, ST6GALNAC1, KHNYN, NBEAL2, GSTA4, SOX9, CDH7, KL, LONRF2, BICC1, NME8, CPO, SBSPON, SLC9A2, CD55, TGM1, ARID5B, NOG, S100G, ITLN1, GDF6, DES, LCT, SLC16A3, HHLA2, CRYAB, S100A9, GUCY1A1, MSMB, ZNF536, MALRD1, ICAM4, LRRN3, SCUBE2, PRR16, PLAT, TANC2, LYPD6B, GLS, TSPAN1, WNT1, KCNJ5, UPK2, NKPD1, BMPR1B, SI, SNCG, PGAM2, B3GALT2, SYNPR, GRIK2, OVCH2, NABP1, LAMB4, AQP4, CLIC5, OPRK1, FBN1, SRL, SEMA6D, SERPINB7, PARM1, WDR38, HMGCLL1, LAMA4, NPNT, ITGA8, DNAH12, STYK1, SNAP25, SELENOM, COL12A1, SERPINB2, UPK1B, PNMT, CRB1, FMOD, TDRD9, DCDC2, OVOL1, PRDM6, ITGB4, ELF4, DNAI1, DGKE, ADGRG1, MEIS2, FER1L6, CXCL6, LCN9, B3GNT5, ISX, TMPRSS13, PTGES, AK8, CHST2, NME5, CHRM2, S100A4, IGFL2, SGPP2, COL15A1, SLIT3, DNAH9, GRIK1, MNMIP1, ALDH1A3, ACTA2, DNAAF1, EHD2, LMOD1, GPR141, SPINK1, IKZF2, KCTD16, CDH20, SACK1B, DKK3, PDE4D, SLC5A12, DSC1, NDNF, TFF1, SLC6A14, CATIP, CFAP45, IFT57, B3GNT3, UNC13C, C11orf16, HSPB7, NIPAL3, FUT3, ENDOU, ALDH3B1, GSN, SIX1, CFAP54, IL33R, KAZALD1, GJB3, OSCP1, CFAP100, TLL1, SYNPO2L, RHOBTB2, PRR15, DAPP1, ZC3H12C, ITGB8, GGT5, ALPI, TNFSF15, TES, PRSS22, ST6GALNAC2, TACSTD2, MECOM, NTRK2, GCOM1, HCAR2, LGALS3, GUCY1A2, CYBRD1, SCARA5, ATP13A4, RAB7B, PMP22, SPAG17, EMILIN2, FABP2, CBR3, ADAM32, LGALS12, CFAP65, PMFBP1, CEP112, GP2, MYOG, SCD5, INHA, PDE10A, PDCD4, RAB36, CD3G, RAB9B, NRCAM, NR4A3, CASQ2, MLLT3, DGKH, FSTL3, TINCR, LGI3, PTPRR, NDUFA13, ATP10B, TNFRSF10C, ZNF229, OSR1, JHY, SMIM10L2B, NMU, ALOX15B, WNT6, TCF21, ATP2C2, WT1, SLC9A3, RTL1, LAMB1, SNAI2, FAM3D, CD109, CASTOR1, TINAGL1, SLC26A3, SCNN1B, NEURL1, CACNA1S, AQP10, TFF2, NAPSA, ALPP, FXYD3, RAB3D, JPH2, FER1L5, PPIL6, ZNF433, ZBBX, CLUL1, GEM, C19orf33, ICAM5, RAB11FIP1, CHIA, RTL8B, SMARCD3, S100A3, ERBB4, SLC15A2, MYLK3, FANK1, MCTP2, OGFRL1, DAPL1, ABCA12, SFN, CDC20B, FOXQ1, BANK1, NQO1, PTPN1, LOX, VILL, FILIP1L, ADAMTSL5, RPS6KA2, CDKN2A, ERCC6, CNTN5, FAT2, FZD1, KRT17, SPATA17, TRIM63, BMP2, PCDH15, TYRP1, BTNL3, P2RX6, CCND3, SLC34A2, HCAR1, EPHA5, APOA4, ELF5, MYH8, PLSCR5, CORIN, MYH6, TNIP3, CLDN4, OXTR, COL6A3, GSTM3, AGR2, TNNT2, ARPC1B, KRTDAP, DNAH3, ZMYND10, PLA2G4A, IGFBP3, PRR29, MARCHF10, CDC42SE1, UPK3A, CERCAM, CLIP4, SPAG6, RARB, LRRC17, UGT2B11, DAAM2, HTRA3, PAPPA, CFAP126, SCN7A, PROK1, TBX2, RSPH1, ADGRF4, RBP2, ARRDC4, AGER, BDKRB2, ZNF518B, BIRC7, GLRB, CAPN8, DCLK2, TNS4, RTL8C, AKR1B15, SEMA5A, CCSER1, RAB27B, BNIP5, ATP6V1C2, VSIG1, CAPNS2, CLEC2A, PCDH7, SYNC, CA8, CILP, STX19, SERPINB5, CDH17, EYA4, WFDC1, TMEM144, AKAP14, GXYLT2, AMPD3, PIH1D2, PLEKHS1, BNC1, CEP126, KRT5, CA9, RNF133, HSD3B1, TMEM266, KRT4, GUCY2D, LCA5, SLC44A5, ERP27, CDON, DUOX1, MAB21L2, CDH10, GCNT3, XAGE2, BPIFB1, PHGR1, SHC4, NTF4, FAM228B, PPP1R36, SEMA3C, USH1C, KRT20, SMTNL2, CPLANE1, AMOT, CNTNAP5, RGS22, THSD7A, KATNBL1, MGARP, LAMP3, MCOLN2, ANXA1, MS4A8, SPAG8, EVA1B, PTGS2, HEY1, SLC28A3, SLC5A1, TMPRSS11E, EPGN, SAMTOR, TFF3, HES4, FOLR1, EFNB2, TMEM40, XIRP1, DTHD1, CYP17A1, PDE1C, CCDC3, EPB41L4A, GPC1, CBX6, MUC16, COL7A1, RBM20, ARMC3, RNF227, MS4A15, PLB1, VGLL3, CABCOCO1, VGLL1, STXBP5, FAM3B, CLSTN2, CAMK2A, TM4SF20, ECT2L, LCNL1, TUBAL3, CLMB, CRISPLD2, DUOX2, KRT14, PRRG1, PAEP, OSR2, PCDHGB6, CAB39L, SMIM5, UBASH3B, ZNF474, PIWIL4, NDST4, MPZL3, LRRC1, HAVCR1, MAB21L1, VIPR1, LGR5, PSAPL1, P2RY6, TTLL9, KLF5, UNC5C, LYPD5, PPBP, WNT2B, GJB6, S100P, PAM, PLK2, B3GNT6, SPATA18, FOXL1, ADGB, LDLRAD1, CYP2W1, UGT1A5, TBX18, PLCXD3, AREG, OTOP3, SERPINE3, EMP1, TRH, B3GNT9, ANXA8L1, RP1, PHYHIP, MYOF, GJA5, CAPN2, APOD, OPN3, COXFA4L2, PDE6A, PDGFRA, MS4A10, MYO1A, MUC1, ARHGAP18, OLAH, USP53, EGF, HSPB8, PTHLH, RNF223, SACK1A, MYL3, ARHGEF38, PTCHD4, KCNN4, MYH15, GRAMD2A, CFAP43, TGFA, FOXF2, STMND1, STK17B, PPP1R1B, SLC26A9, PCDHB9, CD59, VSTM2L, LAMB3, KLHL41, COL8A1, PRDM8, NID2, VTCN1, CCNO, FAP, ADAM28, TNNT3, IQUB, PNLIPRP2, KRT80, CKM, TNFRSF9, MINAR1, PGC, ARHGAP6, SFXN3, TEKT1, EGFL6, LMO3, RBMS3, ERV3-1, MYH7, SULF1, CFAP52, DNAH11, MUC13, HLA-G, SMYD1, ZBED2, GPRC5A, SLITRK6, SCN3A, ADARB1, GAD2, DUOXA2, NPPA, DNAH7, LIFR
